Paper: PMC6127231
Gene lists read by software from the paper's tables and supplementary files (Rummagene). Names were converted to human gene symbols, whatever the organism studied; row order is not kept.

Column: SCT3-7-664-s011.xlsx-lam_chonindex_corr107_pva_MANUS-Unnamed_5
Caption: Supplemental Table S9: A list of genes exhibiting statistically significant correlations and slopes with the Chondrogenic Index metric  Click here for additional data file
Genes (90): ZBED11, SSBP2, C21orf91, JAM2, IFITM10, PRDM5, SHB, COXFA4L2, BCR, PLBD1, SLC35C1, CLMB, RNF217, COL12A1, AKR1B15, WNK4, NT5E, CYP1B1, SERPING1, PLPP4, FOLR3, FOSL1, DKK1, PRR5, HNMT, PTPN13, SCRN1, AKR1B10, CKM, PTEN, JAZF1, ADAMTS14, LUM, DYM, SNTB1, CFD, TNFRSF10A, RADIL, ZBTB7A, EIF4E2, ACVR2A, GTF3C2, FBXL18, RSL24D1, ZC2HC1A, SLC38A2, KCNK1, SETBP1, FMOD, EMILIN2, FAM20A, FAM241A, LEPR, MIOX, ECM2, AZI2, CLOCK, AAAS, ARL4A, NUS1, CDH15, NUTF2, CSRP2, TRIM3, KIRREL1, PCSK7, PANX1, PRELID1, DNER, LURAP1L, HMGA1, RASSF2, HIBCH, ARG2, CCL28, ENOX1, SOWAHD, SH2D5, CD302, FN1, ZC3H18, COL14A1, FDXR, GPX8, VLDLR, CA13, FGF7, CCDC9B, PNPO, SCRIB

Column: SCT3-7-664-s009.xlsx-LAM_QNM750_EPvsLP_pva-Unnamed_3
Caption: Supplemental Table S7: A list of statistically significant genes with adjusted P values and indicated fold changes comparing early versus late passage MSC lines  Click here for additional data file
Genes (603): TROAP, FBXL18, ZNF395, TBC1D2B, RUNX1, NCAPG2, B3GALT4, TSPAN9, MCMBP, KIAA1549L, TENM2, PDE1C, HSPB7, CD59, TLX2, ACSS1, PTTG2, UBTD1, CHST7, LAMP2, LYPD1, CHAF1B, MDM4, CH25H, SCRG1, SPAG5, RAC2, DIRAS1, XRCC3, DKK1, VMO1, VCAM1, HOMER2, AFAP1L1, NIPAL3, MAGOH, ADRA2C, DMKN, TMEM217, ATL1, ACAT2, ATP6V0A1, SPA17, MDM2, CYSTM1, PCDH10, NDNF, CSRP2, CCDC50, H2AC20, CDCP1, ROR1, PARP4, ERGIC1, IMPA2, CEP55, CAMK2G, CLCN5, GDF15, ETV1, ATP1B1, ATOX1, EMX2, NPR3, RMI2, GSTK1, TMEM119, H3C6, NUF2, LUM, CPNE7, DISP1, AMIGO2, CCL20, PCBD1, MUL1, COL12A1, SMO, LRRC17, KNTC1, CDC45, TNFRSF10B, PSG5, TEDC1, TUSC1, TPM1, PCDHB11, SMC4, DLX6, SOCS2, GPAT2, IFIT2, TOR4A, AP1S3, SLC9A7, H3C4, GAB2, LY96, FOS, SRSF2, CDKN3, DAPK2, LOXL2, CKS1B, MAD2L1, GCA, H2AZ1, NEK2, DUSP10, HTRA3, LFNG, CNIH3, PSRC1, FBLN2, TNFSF4, NOG, SEMA4C, HNRNPA3, PHLDA1, NCAPH2, SPANXA1, ALDH1A3, SCRN1, DDIT4, DLGAP5, MLEC, HMGN2, F2RL2, TMEFF2, CD163L1, FTHL17, COLGALT2, CHAC1, CDKN1C, RPL39L, ZMAT3, FAXDC2, SDCCAG8, MARCKS, ZWINT, COL13A1, E2F1, LSP1, JAM2, LMNB1, UACA, AOX1, FTL, CCNB1, IGFLR1, POLR3G, ZG16B, GALNT1, TPP1, CHST6, LETM2, SKA3, FAM43A, OSBPL1A, RCAN2, ABL2, H1-5, PLIN2, GPNMB, SNX6, CFI, RECQL4, PCLAF, IL1R1, STAT1, GALNT6, HMGA2, SERPINA3, HPSE, SGIP1, CBLB, TMSB15A, SOWAHD, H3C7, AURKA, CYS1, ACTA2, BBS1, VWA1, NT5E, MYO10, SPANXC, MDFI, TFPI, XG, RDH10, ELOVL6, BUB1B, ITGB8, HLA-DPB1, GAS1, NMNAT2, GSTM5, FOXM1, DNAI3, PARP12, GRB14, GINS2, ELK3, EXTL3, FMOD, APOBEC3F, TAFA5, DUSP5, TK1, MYPN, PPT2, FNDC1, MXRA5, PITRM1, H3-5, MANSC1, HMMR, KPNA2, GALNT5, PGBD3, AKR1B10, ACAN, GPRC5A, OXTR, RGS4, HLA-DPA1, CDT1, C21orf91, KIF2C, ANKRD1, H4C3, KRT18, GMNN, TLE4, GPSM2, CCDC9B, INAFM2, SYNDIG1, TIAM2, IFIT3, TMEM200A, BAIAP2L2, EDNRA, SH2D5, CITED4, PDE11A, LOC728392, AXL, ARHGAP11B, NFE2L3, AHNAK2, DTL, ASAP3, APOBEC3B, CRABP2, KRT86, ATP10D, GINS1, PADI1, ZNF365, ANTXR2, ASPM, SERPINB2, PSG6, TNFAIP3, PTMA, DNAAF11, CLDN14, BARD1, NR2F2, MND1, CDCA3, LRRC15, IL6ST, TACSTD2, TMEM171, BEND5, TOP2A, CRISPLD2, SP100, UBE2C, TWIST2, H3C15, DNER, TPX2, FBXO16, APBA1, SMC2, LARGE1, CNTNAP3B, CPED1, DPP4, LBR, CHPF, WWC3, FDXR, NUDT1, KIF14, TRIOBP, H2AC6, WDR62, DLX5, KIFC1, ASF1B, MMP1, CXCL12, KRT15, KRT83, NALF1, KCNN4, FLG, CCNA2, HJURP, POC1A, DCLK1, PTDSS1, TP53I11, THSD4, CDCA5, CHEK1, CEP170, TRA2B, DDB2, ADAMTSL4, MLPH, ETNK2, H3C10, DNAJB4, TYMS, EPDR1, SHC3, CDCA8, VLDLR, SPC25, IL17D, H2BC12, H2AC17, CENPE, LRRN3, HYKK, FAM111B, EMP2, MATN2, DUSP23, MANBA, TFPI2, LTBP1, ACTRT3, ABI3BP, NDC80, CRIP1, CYB5R2, SHISAL1, PRC1, TTK, SACK1D, ZNFX1, CDK1, ANXA10, ANKH, MAPRE3, CLDN23, EML4, DEPDC1, ZBTB47, GREM1, RAD51, CTSB, CHI3L2, ARG2, CDCA7, KIF11, HNRNPA1L2, OPHN1, CDCA2, ALDH4A1, HAS2, TNFRSF10C, DHRS1, CLIP4, ORC6, RAB3A, CENPW, SNAI1, H3C8, TNS4, BMPER, SVIL, SIM2, ENPP2, ADAMTSL1, EVC, INHBB, GPR68, H4C4, TRPM4, EDN1, FGF7, TRIP13, ADCY4, FANCG, ZNF623, VAMP3, TIMELESS, AURKB, MID1, ITGB3, DACT1, PAMR1, MOXD1, HAUS8, CIT, CDKN2A, TCTN3, SRGAP1, ANGPTL4, SERPIND1, CDKN1A, PTN, ESPL1, SCN9A, FEZ1, SLIT3, PTPRU, DCBLD2, H4C13, CYP1B1, VEPH1, CFD, KCNK1, FKBP1A, PNPO, CCDC8, PLAG1, PENK, KNL1, IGF1, H2AC12, PLBD1, NAV3, KAZALD1, EZH2, ABLIM3, MDGA1, MECOM, WDR76, ARHGAP18, PRKCE, EFS, GMFG, TLR4, NGEF, PLPP4, SERPINA9, RAB11FIP5, ID4, CKS2, FOLR3, AKR1C8, CMIP, TNFRSF10D, PKMYT1, GGTLC1, CFAP251, TIMM13, SLC25A42, IL1B, H2AC11, CENPF, HSBP1, CENPM, LAMC2, IL4I1, PRSS3, HAS1, HECW2, SLC38A2, GINS4, RFC4, HMGA1, IGF2BP3, SULF1, ITGA11, GBP5, GDE1, PBK, MCM7, WIPI2, PTGER2, BCR, PSG8, OIP5, IGF2, SPP1, FAM167A, PLA2G4C, BIRC5, TMEM158, FGFR2, EZR, TRAIP, CCNB2, MKI67, DST, SCUBE3, SUSD3, HYAL3, WNK4, SHCBP1, PRAG1, SPON2, SLC20A2, DTYMK, NUSAP1, CKM, YWHAE, CDKN2C, H4C2, SMIM43, STMN1, H4C8, SPRY4, MELK, SIRAL1, RIN2, IQGAP3, COL10A1, MT1M, ELN, PTGS1, KIF20B, SLC35C1, SCG5, GPRC5B, GGA2, CDC25C, TSPAN10, CAV2, PDE4DIP, NPAS2, RPA3, HEPH, PGPEP1, WWC1, VAMP1, CDC20, FANCI, DIPK1A, SGO1, FAM20A, CCNE2, PRIM1, IL7R, UBE2S, EXOSC9, CENPU, STN1, MAP3K5, PID1, TPCN1, LRRC32, RAD54L, FJX1, TRIM3, CSH2, BUB1, PLAT, FMN2, KIF20A, SKA1, SLC7A14, ENPP1, VAMP8, H3C13, PDZD11, PPP2R1B, CTSK, GSTM2, C4orf46, MGLL, TEK, NSD2, SETBP1, SLC67A1, BTG2, CCL28, DBF4, MICA, CRYAB, EYA2, DNMBP, DNASE1L1, SULF2, SH3RF1, MT1F, LPXN, H3C2, ANKRD42, KIF23, POSTN, TOX2, ASB1

Column: SCT3-7-664-s010.xlsx-lam_qnm72_chon_highvslow_pva-Unnamed_3
Caption: Supplemental Table S8: A list of statistically significant genes with adjusted P values and indicated fold changes comparing undifferentiated MSC lines identified to have high versus low chondrogenic potential  Click here for additional data file
Genes (64): SELENOO, MIEN1, NUTF2, PCGF1, SHB, FERMT2, PPP2R1A, SIKE1, SRCAP, PI4KB, CKM, SLC35C1, ARHGEF11, STX10, ATP6V0D1, VSTM2A, AP2B1, TARS1, NDUFB7, ZC2HC1A, SNU13, HMOX2, PNPLA8, SLF2, AREL1, GPCPD1, ARL4A, CXCL16, NAV2, ZNHIT1, PSME3, BAX, PSMC4, ZC3H11A, DCAKD, TCP11L1, SGSH, EXOSC4, PCSK7, COL12A1, FBXL18, SCRN1, PKIG, SUOX, ANXA4, SMAD1, CSK, STS, TRAPPC12, RNF139, SLC13A4, TMEM245, ZNF562, C6orf136, MRPS12, SIRT6, LAMTOR4, LAMTOR1, TRAPPC1, CTBP1, MLEC, PCNX3, LYPLA2, PGAP2
